Paper: PMC10158035
Gene lists read by software from the paper's tables and supplementary files (Rummagene). Names were converted to human gene symbols, whatever the organism studied; row order is not kept.

Column: 12964_2023_Article_1125.nxml--Biomarker
Caption: distinct roles in the tumor development process of various cancers, such as cancer-promoting (Table **1**)  The role of CAFs labeled by cancer-promoting markers in various kinds of cancerPancreatic cancerFAPα-SMAPOSTNPDGFRα/βFSP-1PalladinTwist1GFPT2VimTNCCD90CD10GPR77Galectin 1AEBP1OPN
Genes (9): C5AR2, POSTN, MME, FAP, SPP1, GFPT2, THY1, AEBP1, TNC
